Paper: PMC7240034
Gene lists read by software from the paper's tables and supplementary files (Rummagene). Names were converted to human gene symbols, whatever the organism studied; row order is not kept.

Column: fphar-11-00585.nxml--Gene
Caption: likely pathogenic. Suspected genetic variants of each patient with comorbid epilepsy were shown in **Table 5**  Genetic characteristics: genes with most suspected variants to be related to ASD with epilepsy8p23.2 duplication (2.2Mb)SCN3AMECP2GRIN2ASCN1AXp22.2p22.33 deletionNM_020742.3ROBO1TSC2ZEB2SYNGAP1LRP2TUBGCP6
Genes (10): TUBGCP6, LRP2, SCN1A, MECP2, GRIN2A, SCN3A, SYNGAP1, ROBO1, ZEB2, TSC2
